Paper: PMC13567212
Source: Rummagene, which extracts columns of genes from supplementary tables. Genes are given as human symbols even where the study used another organism, and not in the table's order.

Column: v1.xml-Table_1-Gene
Genes (5): ACTB, SLC2A2, POLR2A, B2M, SLC5A1
